Paper: PMC11973031 (part 3 of 3)
Gene lists read by software from the paper's tables and supplementary files (Rummagene). Names were converted to human gene symbols, whatever the organism studied; row order is not kept.

Column: 18_2025_5677_MOESM3_ESM.docx-0-Gene
Genes (34): NAGS, EPHB2, UGT2B15, CEBPA, NR1I2, GAPDH, AFP, HNF1A, ARG2, MUC5B, RPL13A, UGT1A1, ASL, CDX2, AQP8, ARG1, CHGA, CYP1A2, CYP2E1, ATF5, CPS1, ALB, TFF3, SLC10A1, FABP2, CYP2C8, CYP2B6, ASS1, UGT2B7, CYP3A4, MUC5AC, HNF4A, PROX1, CYP2C9
